Paper: PMC10786952
Gene lists read by software from the paper's tables and supplementary files (Rummagene). Names were converted to human gene symbols, whatever the organism studied; row order is not kept.

Column: 267_2023_Article_1868.nxml--Urban_districts; 267_2023_Article_1868.nxml--Urban_Districts
Caption: responsible for approximately half (51.1%) of total runoff reduction in the study area (Table **3**)  RRES by urban trees and its hydrological components within the urban districtsD1D2D3D4D5D6D7D8D9D10Total
Genes (6): ACKR2, CENPX, DIO2, DIO3, MAB21L3, UBA7
